Source: Rummagene, which extracts columns of genes from supplementary tables. Genes are given as human symbols even where the study used another organism, and not in the table's order.

Genes (5): HERC2 IRF4 IP6K1 XPO4 RREB1
Column: v1.xml-Table_3-Gene

Paper: PMC13656177
